Source: Rummagene, which extracts columns of genes from supplementary tables. Genes are given as human symbols even where the study used another organism, and not in the table's order.

Genes (1550): AADACL4, AASS, ABCA13, ABCA4, ABCB11, ABCB8, ABCC1, ABCC2, ABCC5, ABCC8, ABCG1, ABL1, ABLIM1, ABLIM2, ABLIM3, ABRAXAS2, ABTB3, ACACA, ACADM, ACAT1, ACBD6, ACCS, ACOT7, ACOT8, ACOX3, ACP3, ACSF3, ACSM4, ACSM5, ACSS3, ACTL6B, ACTR1B, ACTR5, ACTR8, ACVR1B, ADAM12, ADAM19, ADAMTS14, ADAMTS16, ADAMTS20, ADAMTS4, ADAMTS8, ADAMTSL2, ADAMTSL4, ADAP2, ADCY1, ADCY5, ADCYAP1R1, ADGRD2, ADGRE2, ADGRF5, ADGRL1, AEBP1, AFAP1L1, AFAP1L2, AFDN, AFF1, AFF3, AGAP1, AGPAT4, AGXT2, AK5, AKR1B1, ALDH1L2, ALDH7A1, ALG12, ALOX12, ALPK2, AMBN, AMBRA1, AMDHD1, AMFR, AMOTL1, ANAPC10, ANGPT4, ANGPTL1, ANGPTL5, ANK2, ANKFN1, ANKFY1, ANKMY1, ANKRD11, ANKRD13A, ANKRD13D, ANKRD44, ANKRD46, ANKRD54, ANKS1A, ANKS1B, ANO1, ANO10, ANTKMT, ANTXR1, AOPEP, AP1B1, AP2A1, AP2A2, AP3S2, APBA2, APBB1, APBB2, APIP, APLP2, APP, ARAP2, ARFGEF2, ARHGAP22, ARHGAP24, ARHGAP25, ARHGAP26, ARHGAP32, ARHGEF7, ARID3A, ARID4A, ARMC2, ARMC9, ARPP21, ARSG, ASB18, ASB4, ASCC3, ASPH, ASXL1, ATF7IP, ATG4C, ATM, ATP13A5, ATP1B2, ATP2C1, ATP6V1C1, ATP6V1D, ATP8A2, ATP9A, ATRN, ATRNL1, ATXN1, ATXN10, AUP1, AUTS2, AZI2, B4GALT6, BACH2, BAHCC1, BAIAP2L1, BANF2, BANK1, BANP, BAZ1B, BCAR1, BCAS1, BCL2L13, BCL6, BFAR, BHMT2, BICC1, BIRC6, BMP1, BMP5, BMP6, BNIP5, BPIFA3, BPIFC, BRAF, BRD4, BSPH1, BTBD10, BTBD9, BTC, BUD23, C10orf90, C19orf44, C1QA, C1QL1, C1orf141, C1orf21, C2, C2orf76, C2orf78, C3, C8A, CA6, CABLES1, CABLES2, CABP5, CABYR, CACFD1, CACHD1, CACNA1D, CACNA1I, CACNA2D3, CACUL1, CADPS, CADPS2, CAMK1G, CAMK2D, CAMSAP1, CAMSAP2, CAPN9, CAPSL, CAPZB, CAT, CATSPERB, CATSPERD, CBFA2T3, CC2D2A, CCDC146, CCDC150, CCDC198, CCDC30, CCDC34, CCDC38, CCDC57, CCDC6, CCDC77, CCDC80, CCDC81, CCDC83, CCDC88A, CCNI, CCNJL, CCNK, CD1D, CD1E, CD244, CD300LB, CD34, CD44, CD46, CD5, CD6, CD86, CDC14A, CDC42BPA, CDC42BPB, CDC42SE2, CDC73, CDH11, CDH4, CDH6, CDK10, CDK15, CDK2AP2, CDK5RAP2, CDK6, CDK8, CDKAL1, CDKL2, CDT1, CEACAM20, CELF2, CENPF, CENPP, CEP131, CEP170, CEP192, CEP295, CEP63, CEP89, CEPT1, CERS4, CERT1, CFAP20, CFAP299, CFAP57, CFAP91, CHAF1A, CHAF1B, CHCHD3, CHD2, CHD4, CHD7, CHIA, CHIC2, CHIT1, CHKA, CHLSN, CHMP4B, CHRAC1, CHRNB1, CHST11, CHST13, CHST15, CHTOP, CIB4, CISD2, CLASP2, CLCA2, CLDN19, CLDND2, CLEC12A, CLIP2, CLMN, CLPTM1, CLSTN2, CNGB1, CNNM2, CNTNAP5, CNTROB, COG2, COG7, COL12A1, COL14A1, COL18A1, COL19A1, COL27A1, COL5A1, COL6A3, COL9A1, COLEC11, COLGALT1, COMMD10, COPE, COPZ2, COQ4, COQ9, CORIN, CPA6, CPB2, CPEB2, CPEB3, CPED1, CPNE8, CRACDL, CRAT, CRB1, CREB5, CRISP2, CRISPLD2, CRY1, CRYBB2, CRYL1, CSGALNACT1, CSMD2, CSNK2A2, CSPP1, CSRP3, CST9L, CTBP2, CTIF, CTNS, CTSA, CTU1, CUBN, CUL4A, CUX1, CYB5R3, CYLD, CYP26B1, CYP7A1, CYTH1, DACH1, DAO, DAPK2, DBH, DCAF10, DCAF7, DCDC2, DCDC2C, DCHS2, DCLK1, DCP1A, DCTN1, DCUN1D4, DDAH1, DDB1, DDX31, DENND1A, DENND2A, DENR, DEPDC1B, DEPDC5, DGKD, DGKH, DGKZ, DIS3L2, DIXDC1, DLEC1, DMBT1, DNAAF11, DNAJC10, DNAJC13, DOCK3, DOCK5, DOCK8, DOCK9, DOP1A, DOP1B, DPP6, DPP8, DPY19L4, DPYD, DPYS, DPYSL5, DRAM1, DRC7, DRC8, DROSHA, DSCAM, DSCAML1, DST, DTNB, DTNBP1, DTX1, DTX4, DUSP10, DYNC1I1, DYSF, DZANK1, DZIP3, EBF1, EBI3, ECEL1, EDEM3, EDRF1, EEIG1, EFCAB11, EGFLAM, EGLN3, EHD4, EI24, EIF2D, EIF3H, EIF3I, EIF4G1, EIF4H, EIPR1, ELAC2, ELF1, ELFN1, ELMO1, ELMO2, ELOVL7, ENOX1, ENPEP, ENPP2, ENPP6, ENTPD4, EPB41, EPB41L1, EPB41L2, EPHB3, EPHB6, EPS15, EPS15L1, EPYC, ERAP1, ERCC4, ERCC6L2, ERCC8, ERGIC1, ERLIN2, ESRRB, ESRRG, ETV6, ETV7, EXD3, EXOC2, EXOC5, EXOC7, EXT1, EXTL3, EYA2, F11R, FAAP100, FADS2, FAM114A1, FAM117B, FAM120A, FAM135B, FAM13B, FAM162A, FAM178B, FAM184B, FAM193A, FAM193B, FAM222A, FAM3C, FAM76B, FAM91A1, FANCA, FAR1, FARP2, FAS, FASN, FAT1, FAT3, FBH1, FBLN1, FBRSL1, FBXO11, FBXO38, FBXO42, FBXO43, FCHSD2, FCRL3, FGD4, FGF14, FGF3, FGFR2, FGGY, FHIP1B, FHIP2B, FILIP1, FLACC1, FLOT1, FLT3, FMNL2, FMO4, FN3KRP, FNDC7, FOXK1, FOXK2, FOXN3, FOXO1, FOXP1, FRAS1, FREM2, FRMD4A, FRMD4B, FRMPD1, FRMPD2, FRYL, FUZ, FXR1, FYN, FZD4, GAB1, GABRP, GAD2, GAK, GAL3ST1, GALNT10, GALNT11, GALNT18, GALNT2, GALNT5, GALNT8, GAREM2, GARRE1, GATA4, GATAD1, GCLC, GDAP2, GEMIN5, GFM2, GFRA1, GFRA3, GIPC2, GLG1, GLI3, GLIPR1L2, GLRX5, GLS, GLT1D1, GMDS, GNAS, GOLGA4, GOLGB1, GPA33, GPR158, GPR83, GPRC5B, GRAMD1A, GRB10, GRB2, GREB1, GREB1L, GRHL3, GRIA1, GRID1, GRID2, GRIK2, GRIK5, GRIP1, GRK5, GRK7, GRM7, GRM8, GSDMC, GSK3B, GTF3C1, GTF3C5, GTSE1, GTSF1L, GUCY1A2, GUSB, H3-3B, HACE1, HACL2, HADHA, HAL, HAT1, HBZ, HDAC4, HERC3, HEY2, HGSNAT, HHIP, HHIPL1, HINT3, HIPK2, HIRA, HJV, HK1, HLCS, HLTF, HLX, HMCES, HMGCLL1, HMGCS2, HMGXB3, HMOX2, HOMER2, HOXB3, HROB, HSD17B3, HSF5, HSPA12B, HTRA3, HTT, HUNK, IARS1, IARS2, ICAM1, ICE1, IDO1, IFIT1, IFT122, IFT140, IFT56, IGF1R, IGF2BP1, IGF2BP2, IGF2R, IGHMBP2, IGSF11, IL12B, IL15, IL16, IL17F, IL17RA, IL20RA, IL33, IL4R, ILRUN, INA, INO80D, INPP5A, INPP5D, INSIG1, INSYN1, INTS13, INTS4, INTS7, INTS8, INVS, IPO7, IQCB1, IQGAP3, ISLR, ISM2, ITGA9, ITGB6, ITGBL1, JAG1, JAKMIP1, JAKMIP3, JARID2, JCAD, JMY, JPH3, KALRN, KASH5, KAT5, KCNB1, KCNH6, KCNJ10, KCNK1, KCNN2, KCNQ5, KCNV2, KCTD1, KCTD20, KDM2A, KDM5A, KDM7A, KIAA0753, KIAA1549, KIAA1549L, KIF1A, KIF1B, KIF21A, KIF21B, KIF24, KIF26B, KIF5C, KIFC3, KIRREL1, KITLG, KLHL14, KLHL20, KMO, KMT2D, KRIT1, KRT10, KRT14, KRTCAP2, KSR2, KYAT3, LAMB3, LAMC1, LAMTOR3, LARP4, LARS1, LARS2, LCN10, LCN2, LCORL, LDLRAD3, LEMD1, LENG8, LETM1, LGMN, LHFPL5, LHX2, LIFR, LIN7A, LIPA, LIX1L, LMAN1, LMLN, LMO1, LMOD3, LMTK1, LMTK2, LMTK3, LNX1, LPCAT1, LPCAT2, LRCH1, LRCH3, LRFN2, LRIG1, LRP1, LRP3, LRP4, LRP6, LRP8, LRRC20, LRRC63, LRRC75A, LRRCC1, LRRFIP1, LRRIQ3, LRRIQ4, LRSAM1, LSG1, LTA4H, LTBP2, LTF, LUC7L, LYPD8, LZTS2, MACC1, MACF1, MACROD1, MACROH2A1, MAD1L1, MAML3, MAN1A1, MAN1A2, MAN2A1, MAP1B, MAP2, MAP3K21, MAP3K5, MAP7D1, MAPDA, MAPK10, MAPK14, MAPK4, MAPK8IP1, MAPK8IP3, MAPK9, MAPKAP1, MARCHF6, MARCHF7, MAST2, MBNL2, MCM4, MCMBP, MCMDC2, MCOLN1, MDGA1, MDGA2, MEGF10, MELK, MEP1B, MESD, METAP1, METTL24, MFSD11, MGMT, MGRN1, MIA3, MIB1, MICU1, MIDEAS, MIER3, MIMS2, MINDY3, MINK1, MIP, MIPEP, MKNK1, MLH3, MLLT10, MLLT3, MMAA, MMP15, MND1, MNDA, MOBP, MOGAT1, MOXD1, MPHOSPH8, MPO, MPP7, MPZL1, MRC1, MRC2, MRE11, MROH2B, MRPL42, MRPL49, MRPS28, MRS2, MSH2, MSH3, MSH4, MSI2, MT3, MTCL2, MTF2, MTMR10, MTMR2, MTOR, MTREX, MTTP, MTX2, MUC16, MUSK, MUTYH, MX1, MYCBP2, MYH7B, MYMK, MYO10, MYO18A, MYO18B, MYO1B, MYO1F, MYO1H, MYO6, MYO7A, MYO9A, MYOF, MYOM1, MYOT, MYOZ1, MYT1L, N4BP2, NAAA, NARF, NAT9, NBAS, NCAM1, NCBP1, NCKAP5L, NCOA1, NCOR2, NDUFAF7, NEBL, NECAB3, NECTIN1, NECTIN2, NEIL1, NEK1, NEK2, NEK9, NELFA, NF1, NFAT5, NFATC1, NFATC2, NFATC4, NFIA, NFIB, NFIL3, NFX1, NFXL1, NGFR, NHEJ1, NHSL3, NIBAN1, NIN, NINL, NIPAL2, NLGN2, NLRC3, NLRC4, NME6, NMT2, NOL8, NOS1, NPAS2, NPAS3, NPAT, NPHP1, NPRL3, NR5A1, NRXN2, NSD2, NSL1, NTMT2, NUB1, NUDT5, NUP107, NUP210, NUP214, OAF, OAS2, OAT, OLFM2, OLFML2A, OPA1, OPRK1, OR52K1, OR6C6, OSBPL10, OSBPL1A, OSBPL3, OTOGL, OTUD6B, OXCT1, PAAF1, PACC1, PACRGL, PACS1, PACSIN1, PAK2, PAK4, PAM, PAN3, PAPPA, PAPPA2, PARD3, PARD3B, PARN, PARP8, PARPBP, PARVB, PASK, PAX2, PAX4, PAX5, PCM1, PCMT1, PCNX4, PCYOX1L, PDE4DIP, PDE5A, PDE6A, PDGFRB, PDHB, PDIA5, PDILT, PDLIM5, PDSS1, PDZD2, PDZD7, PDZRN4, PEBP4, PELI2, PEX11G, PEX14, PEX6, PEX7, PFKFB4, PGAP1, PGM2L1, PHACTR2, PHC3, PHF10, PHF14, PHF20L1, PHF21B, PHKB, PI4K2A, PIANP, PIGL, PIGN, PIK3CB, PIP4K2A, PITPNM1, PKD1, PKIA, PKP4, PLA2G4A, PLA2R1, PLAAT5, PLAT, PLAU, PLCH1, PLD1, PLOD2, PLPP1, PLPP4, PLPPR5, PLS1, PMS2, PNKP, POC1B, POGZ, POLD1, POLR3B, POPDC2, PPIH, PPL, PPP1R12A, PPP1R12C, PPP1R16B, PPP1R21, PPP1R42, PPP2R5C, PPRC1, PPTC7, PRCC, PRDM10, PRDM15, PRDM16, PREX2, PRIM2, PRKAA2, PRKACA, PRKCA, PRKCE, PRKCH, PRKCQ, PRKCSH, PRKCZ, PRKD3, PRKG1, PRKG2, PRKN, PRODH2, PROSER2, PRR14L, PRR5, PRR5L, PRSS12, PRSS8, PRUNE2, PSD2, PSMB7, PSMD1, PSPH, PSTPIP1, PTCH1, PTDSS1, PTGER3, PTPN13, PTPN18, PTPN9, PTPRJ, PTPRK, PTPRM, PUM2, PXDN, QTGAL, QTRT1, R3HDM4, RAB11A, RAB11FIP2, RAB14, RAB20, RAB22A, RAB2B, RABEP1, RAD51D, RALGAPA2, RALGAPB, RALGPS1, RALGPS2, RANBP17, RANBP3, RAPGEF1, RAPGEF5, RASAL2, RASGRF1, RB1, RBL1, RBM15, RBM19, RBM33, RBM6, RBP3, RBPJ, RC3H1, RCC1L, RCOR1, RCOR3, RDX, REEP4, REL, RELN, RELT, REV3L, REXO4, RFC2, RFC5, RFWD3, RFX4, RGMA, RGS12, RGS17, RGS8, RHOBTB3, RILPL2, RIMBP2, RIPOR2, RMND5B, RNF141, RNF144A, RNF157, RNF19A, RNF213, RNF38, RNPEPL1, RPAP2, RPL31, RPS21, RPS6KA2, RPS9, RPTOR, RSPO2, RTCA, RTN3, RUNX2, RUSC1, SACK1A, SACK1D, SAFB2, SAP30BP, SAXO6, SCARA3, SCARA5, SCARB1, SCARF1, SCD5, SCTR, SCUBE1, SCUBE2, SDCCAG8, SDK2, SDR42E2, SEC14L1, SEC14L5, SEC24D, SEC31A, SEMA5B, SEMA6D, SENP2, SERAC1, SERGEF, SERPINB5, SERPINE2, SESN3, SETD4, SETD5, SETX, SEZ6L2, SFRP5, SFTPD, SFXN5, SGMS2, SH3PXD2A, SH3PXD2B, SHANK1, SHANK2, SHC1, SHC4, SHISA6, SHOC1, SHROOM3, SIN3A, SIPA1L3, SKIL, SLAMF1, SLC10A7, SLC12A6, SLC16A7, SLC20A2, SLC22A23, SLC22A3, SLC24A2, SLC25A38, SLC28A3, SLC29A4, SLC33A1, SLC35B4, SLC35F1, SLC36A1, SLC37A1, SLC37A2, SLC38A10, SLC39A11, SLC44A5, SLC4A2, SLC5A1, SLC6A4, SLC71A1, SLC7A1, SLC7A14, SLC7A9, SLC8A2, SLC8A3, SLC9A2, SLC9A4, SLC9A9, SLC9B1, SLCO1C1, SLCO2B1, SLCO5A1, SLF1, SLIT1, SLIT3, SLX4IP, SLX9, SMAD6, SMARCA4, SMARCA5, SMARCC1, SMC1B, SMTN, SMTNL2, SMYD2, SND1, SNRNP35, SNRNP70, SNRPC, SNTB1, SNTB2, SNX19, SNX29, SNX30, SNX31, SNX9, SOAT2, SORBS1, SOS2, SPACA1, SPAG1, SPAG17, SPAST, SPATA17, SPATA21, SPATA2L, SPC25, SPEF2, SPIDR, SPIRE2, SPMIP3, SPMIP9, SPOCD1, SPOCK3, SPON1, SPOPL, SPRY1, SPTAN1, SPTB, SPTLC3, SRA1, SRC, SRD5A1, SRFBP1, SRGAP2, SRRM2, SRSF4, SS18, SSBP2, SSX2IP, ST14, ST8SIA2, STAB2, STAG3, STEAP3, STK35, STK38, STPG4, STRBP, STT3B, STXBP6, STYX, SUFU, SUGT1, SULF1, SUMF1, SUPT3H, SUSD1, SUSD4, SVIL, SWAP70, SYDE1, SYN2, SYNGAP1, SYNJ2, SYNPR, SYT1, SYT14, SYT17, SYT7, SYT9, SYTL3, SYVN1, SZT2, TACC1, TACC2, TADA3, TAF15, TAMM41, TAOK1, TAOK3, TARS3, TBC1D14, TBC1D16, TBC1D2, TBC1D22A, TBC1D22B, TBC1D30, TBC1D32, TBC1D5, TBC1D7, TBC1D9B, TBCD, TBCK, TBX5, TC2N, TCEA1, TCERG1, TCF4, TCF7, TCF7L2, TCOF1, TCTN3, TEC, TECPR1, TELO2, TENM2, TENT2, TESC, TESK2, TESPA1, TET3, TEX10, TG, TGFBI, TGFBR3, TICAM2, TKT, TLK1, TLL2, TLN1, TLN2, TM7SF3, TM9SF3, TMEM132B, TMEM154, TMEM165, TMEM202, TMEM273, TMEM38A, TMEM41A, TMOD1, TMPRSS15, TMPRSS7, TMPRSS9, TMTC4, TNFRSF19, TNFRSF1A, TNFSF13B, TNIP1, TNKS, TNN, TNNT1, TNNT2, TNPO3, TNR, TNS2, TOGARAM1, TOGARAM2, TOMM34, TP53, TPK1, TPP1, TRAPPC12, TRAPPC8, TRAPPC9, TRERF1, TRIM2, TRIM29, TRIM37, TRIM58, TRIM62, TRIM66, TRIO, TRMO, TRMT10B, TRPC1, TRPC7, TRPM8, TRUB2, TSC2, TSC22D1, TSHZ2, TTBK2, TTC23L, TTC28, TTC39C, TTC7B, TTC9C, TTLL7, TTYH1, TUBGCP3, TULP2, TUT4, TUT7, TWIST2, TXNDC16, TYK2, TYRO3, UBAP1, UBAP2, UBE2H, UBE2K, UBE2U, UBE2Z, UBE3C, UBE4B, UBR2, UCHL3, UIMC1, ULK4, UNC13C, UNC93A, UPK1B, URI1, USH1C, USP12, USP13, USP20, USP25, USP33, USP5, USP50, USP53, UTP20, UTP25, UTP6, UVRAG, VAT1L, VAV2, VAV3, VDAC1, VLDLR, VPS13A, VPS13B, VPS13D, VPS53, VSNL1, VWA8, WAC, WDCP, WDFY3, WDFY4, WDR24, WDR3, WDR35, WDR41, WDR43, WDR45B, WDR46, WDR48, WDR59, WDR7, WDR76, WDR91, WHRN, WIF1, WIPF3, WIPI2, WNT2, WRN, WT1, WWC2, WWP1, WWTR1, XDH, XRCC1, XRCC4, XRCC5, XYLB, XYLT1, YBX1, YIPF7, ZBTB10, ZBTB11, ZBTB24, ZBTB41, ZBTB44, ZBTB48, ZC3H14, ZC3H3, ZC3H6, ZCCHC7, ZEB1, ZER1, ZFAND2A, ZFPM2, ZFYVE26, ZFYVE9, ZKSCAN5, ZMIZ1, ZMYM4, ZNF18, ZNF385D, ZNF445, ZNF451, ZNF527, ZNF566, ZNF583, ZNF598, ZNF609, ZNF667, ZNF713, ZNF821, ZNHIT3, ZSWIM5, ZW10, ZYG11B
Column: 41598_2017_10648_MOESM1_ESM.xls-Table_S5-Unnamed_9
Caption: pig genome (Sscrofa10.2), resulting in approximately 9.25 × 107 mapped reads per sample (Table **S1**)  Additional file 1

Genes (480): A2M, A4GALT, ABCC5, ABHD12, ABHD17C, ABTB2, ACP5, ACSL1, ACVR1B, ADAM28, ADAMTS9, ADGRG3, ADGRL2, ADORA2A, AIG1, AKR7A2, ALDH2, ALOX12, ALOX5, ANKH, ANKRD55, ANPEP, AOAH, APOE, APP, AREG, ARG1, ARG2, ARHGAP24, ARL11, ARRB1, ARSG, ATP11C, ATP13A3, ATP1B1, B3GNT5, BAIAP2, BATF, BCAR1, BCAR3, BCL2A1, BCL7A, BHLHE40, BMP1, BMX, BTG3, BUB1B, C1QB, C1R, C1orf162, C3AR1, CA4, CADM1, CASP1, CASP6, CBFA2T3, CBR3, CCBE1, CCDC50, CCDC80, CCL17, CCL20, CCL22, CCL23, CCL3L1, CCL4, CCL8, CCNB1, CCNB2, CCNB3, CD14, CD180, CD24, CD244, CD274, CD33, CD59, CD69, CD79B, CD82, CDA, CDC42BPA, CDC42EP2, CDCA3, CDH22, CDH24, CDK18, CEBPB, CECR2, CELSR1, CEMIP, CENPE, CENPF, CENPT, CFP, CHCHD10, CHI3L1, CHI3L2, CHIT1, CHST15, CHST2, CHST3, CIITA, CKB, CLDN4, CLEC2B, CLEC7A, CLIC5, CLIP2, COX7A1, COXFA4L3, CPM, CPT1C, CPXM1, CRIP3, CRYZ, CSF2, CSF3, CST3, CTSZ, CXCL13, CXCL14, CXCL2, CXCL8, CXCR4, CXCR6, CYB561A3, CYP1A1, CYP27B1, DCSTAMP, DCUN1D3, DDC, DECR1, DEPTOR, DHFR, DLGAP5, DMXL2, DNAH2, DNAH8, DNM1, DOP1B, DSE, DTL, DTX4, DUSP1, DUSP4, DUSP5, EBI3, ECE1, EFNA2, EGFL7, ELL2, ENPP2, ENTPD7, EPAS1, EREG, ERN1, ETS2, ETV3, ETV7, F3, F5, FABP6, FAM111A, FCER1A, FCRL1, FCRL3, FCRL4, FCRL5, FGD2, FLT1, FLYWCH2, FOXRED2, FRMD4A, FSCN1, FURIN, FZD4, G0S2, GAPDH, GAREM1, GAS2L3, GBP4, GBP5, GIMAP2, GLIS1, GMPR, GPR162, GPR34, GUCY1B1, GZMA, GZMB, HBEGF, HEBP1, HFE, HGF, HGSNAT, HHEX, HHLA2, HIP1, HLX, HMMR, HNF4A, HOMER2, HOPX, HPSE, HRH2, HS6ST1, HSD11B1, HSPA13, HTR2A, HTR7, ICAM1, IDO1, IFIT3, IFIT5, IFNGR1, IGF1, IKZF4, IL10, IL12A, IL15RA, IL18, IL18RAP, IL1A, IL1B, IL1R1, IL1R2, IL1RAP, IL20, IL21R, IL27, IL2RA, IL33, IL4I1, IL6, IL7, INHBA, IRAK2, IRAK3, IRF1, ISG20, ITGA1, ITPKA, JCHAIN, JUNB, KCNB1, KCNE3, KCNJ15, KCNK13, KCNT1, KIF11, KIF2C, KIF4A, KIFC3, KIRREL1, KLF5, KLK1, KLRD1, KRT23, LAG3, LAMB1, LAPTM4B, LGALS1, LGALS3, LIPA, LONRF1, LRRK2, LTA4H, LTBP1, MAN1A1, MAOA, MAP3K8, MAPK6, MBNL3, MEFV, MEIS3, MESP2, MGP, MMP14, MMP19, MMP2, MMP9, MREG, MS4A1, MS4A7, MSC, MSR1, MXD1, MXD4, NAAA, NCF4, NCOA4, NEDD4L, NFIL3, NFKBIA, NFKBIB, NFKBIE, NFKBIZ, NLRP12, NPFF, NRP1, NT5DC2, NT5DC4, NUAK1, NUDT4, OAS1, OAS2, OLR1, OSBPL3, OSM, PACSIN1, PADI2, PADI4, PAM, PAPSS2, PAQR5, PARP3, PCDHGA9, PDHX, PDPN, PDXK, PDZD4, PF4, PFKFB3, PHF11, PHLDA1, PIM2, PITPNM3, PKIG, PLAUR, PLD4, PLEK, PLXNA1, PNP, PORCN, PPARG, PPBP, PPP1R3B, PRCP, PRF1, PRXL2A, PTGES, PTPN18, PTPRO, PVR, PXDC1, PXYLP1, RAB3D, RAB7B, RAI14, RARRES1, RBFOX2, RCAN1, RETN, RFK, RGCC, RGS1, RGS17, RHCG, RNF125, RPS6KA2, RRAGD, S100A12, S100A8, S100A9, SAA1, SAMD4A, SAMSN1, SBNO2, SCN2B, SCN5A, SDC1, SDF4, SDS, SEMA3C, SERPINB10, SERPINB2, SGO1, SH2D1B, SH3PXD2B, SHCBP1, SHOX2, SLA, SLAMF8, SLC11A1, SLC16A14, SLC16A6, SLC18A1, SLC1A2, SLC1A5, SLC22A23, SLC25A19, SLC2A3, SLC2A6, SLC36A1, SLC37A2, SLC39A14, SLC46A3, SLC66A1, SLC6A3, SMKR1, SMOX, SMPDL3A, SMPDL3B, SNX9, SOCS3, SOD2, SPAG5, SPHK1, SPPL2B, ST14, STAT5A, STX11, STX3, SYCP3, SYNPO2, SYT3, SYTL2, TANK, TASL, TBKBP1, TEAD3, TFEC, TFRC, TGFA, TGFBR3, TGM1, TGM2, THY1, TIFA, TIMP1, TLNRD1, TLR8, TLR9, TMEM120B, TMEM163, TMEM25, TMEM51, TMEM54, TMEM74, TNF, TNFAIP3, TNFAIP6, TNFRSF18, TNFRSF4, TNFRSF9, TNIP1, TNS4, TOP2A, TPD52L1, TREM2, TRIB1, TRPC3, TSPAN13, TSPAN4, TSPAN5, TWIST1, UBD, UBE2C, UGCG, UPB1, UPP1, VAMP1, VAV2, VCAM1, VCAN, VDR, VMA21, VMP1, VWA5A, VXN, WNT5A, XDH, ZDHHC18, ZMYND15, ZNF318, ZNF516, ZNF697, ZNF804A, ZSWIM4
Column: 41598_2017_10648_MOESM1_ESM.xls-Table_S8-Unnamed_1
Caption: pig genome (Sscrofa10.2), resulting in approximately 9.25 × 107 mapped reads per sample (Table **S1**)  Additional file 1

Genes (542): A2M, A4GALT, ABCC5, ABHD12, ABHD17C, ABTB2, ACOD1, ACP5, ACSL1, ACVR1B, ADAM28, ADAMTS9, ADGRE5, ADGRG3, ADGRL2, ADORA2A, AIG1, AKR7A2, ALDH2, ALOX12, ALOX5, ANKH, ANKRD55, ANPEP, AOAH, APOE, APP, AREG, ARG1, ARG2, ARHGAP18, ARHGAP24, ARL11, ARRB1, ARSG, ATP11C, ATP13A3, ATP1B1, B3GNT5, BAIAP2, BANK1, BATF, BATF3, BCAR1, BCAR3, BCL2A1, BCL2L11, BCL7A, BHLHE40, BIRC3, BMP1, BMX, BTG3, BTK, BUB1B, C1QB, C1R, C1orf162, C3AR1, CA4, CADM1, CASP1, CASP5, CASP6, CBFA2T3, CBR3, CCBE1, CCDC50, CCDC80, CCL17, CCL2, CCL20, CCL22, CCL23, CCL3, CCL4, CCL8, CCNB1, CCNB2, CCNB3, CD14, CD180, CD1A, CD1B, CD24, CD244, CD274, CD33, CD36, CD59, CD69, CD79B, CD82, CDA, CDC42BPA, CDC42EP2, CDCA3, CDH22, CDH24, CDK1, CDK18, CDKN1A, CEACAM5, CEBPA, CEBPB, CECR2, CELSR1, CEMIP, CENPE, CENPF, CENPT, CFP, CHCHD10, CHI3L1, CHI3L2, CHIT1, CHST15, CHST2, CHST3, CIITA, CKB, CLDN4, CLEC2B, CLEC7A, CLIC5, CLIP2, COL16A1, COX7A1, COXFA4L3, CPM, CPT1C, CPXM1, CRIP3, CRYZ, CSF1, CSF2, CSF3, CST3, CTSD, CTSZ, CXCL1, CXCL13, CXCL14, CXCL2, CXCL6, CXCL8, CXCR2, CXCR4, CXCR6, CYB561A3, CYP1A1, CYP1B1, CYP27B1, DCSTAMP, DCUN1D3, DDC, DECR1, DEPTOR, DHFR, DHRS9, DLGAP5, DMXL2, DNAH2, DNAH8, DNM1, DOP1B, DSE, DTL, DTX4, DUSP1, DUSP4, DUSP5, EBI3, ECE1, EFNA2, EGFL7, ELL2, ENPP2, ENTPD7, EPAS1, EPS8, EREG, ERN1, ETS2, ETV3, ETV7, F3, F5, FABP6, FAM111A, FAM13A, FCER1A, FCRL1, FCRL3, FCRL4, FCRL5, FGD2, FHL1, FLT1, FLYWCH2, FOXRED2, FRMD4A, FSCN1, FURIN, FZD4, G0S2, GAREM1, GAS2L3, GBP4, GBP5, GIMAP2, GLIS1, GMPR, GPD2, GPR162, GPR34, GRAMD2A, GSAP, GUCY1B1, GZMA, GZMB, HBEGF, HEBP1, HECW2, HFE, HGF, HGSNAT, HHEX, HHLA2, HIP1, HLA-DMA, HLA-DMB, HLA-DOA, HLA-DQA2, HLA-DQB1, HLA-DRA, HLA-DRB5, HLX, HMMR, HNF4A, HOMER2, HOPX, HPSE, HRH2, HS6ST1, HSD11B1, HSPA13, HTR2A, HTR7, ICAM1, IDO1, IFI27, IFIT3, IFIT5, IFITM3, IFNGR1, IGF1, IKZF4, IL10, IL12A, IL15RA, IL18, IL18RAP, IL1A, IL1B, IL1R1, IL1R2, IL1RAP, IL20, IL21R, IL23R, IL27, IL33, IL4I1, IL6, IL7, INHBA, IRAK2, IRAK3, IRF1, ISG20, ITGA1, ITPKA, JCHAIN, JUNB, KCNB1, KCNE3, KCNJ15, KCNK13, KCNT1, KIF11, KIF2C, KIF4A, KIFC3, KIRREL1, KLK1, KLRD1, KRT23, LACC1, LAG3, LAIR1, LAMB1, LAPTM4B, LGALS1, LGALS3, LIPA, LONRF1, LRRK2, LTA4H, LTBP1, MAN1A1, MAOA, MAP3K5, MAP3K8, MAPK6, MBNL3, MCF2L, MEFV, MEIS3, MESP2, MGP, MMP14, MMP19, MMP2, MMP9, MREG, MS4A1, MS4A4E, MS4A7, MSC, MSR1, MXD1, MXD4, MYO1A, MYOF, NAAA, NCF4, NCOA4, NECTIN2, NEDD4L, NFIL3, NFKBIA, NFKBIB, NFKBIE, NFKBIZ, NLRP12, NPFF, NRG1, NRP1, NT5DC2, NT5DC4, NUAK1, NUDT4, OAS1, OAS2, OCM, OCSTAMP, OLR1, OSBPL3, OSM, P2RX1, PACSIN1, PADI2, PADI4, PAM, PAPSS2, PAQR5, PARP3, PCDHGA9, PCLAF, PDHX, PDPN, PDXK, PDZD4, PF4, PFKFB3, PHF11, PHLDA1, PHLDB1, PIM2, PITPNM3, PKIB, PKIG, PLAUR, PLD4, PLEK, PNP, PORCN, PPARG, PPBP, PPP1R3B, PRCP, PRDM1, PRF1, PRXL2A, PTGES, PTPN18, PTPRO, PVR, PXDC1, PXYLP1, QPCT, RAB3D, RAB7B, RAI14, RARRES1, RBFOX2, RCAN1, RETN, RFK, RGCC, RGS1, RGS17, RHCG, RNF125, RPS6KA2, RRAGD, S100A12, S100A8, S100A9, SAA2, SAMD4A, SAMSN1, SBNO2, SCN2B, SCN5A, SDC1, SDF4, SDS, SEMA3C, SERPINB10, SERPINB2, SGO1, SH2D1B, SH3PXD2B, SHCBP1, SHOX2, SLAMF8, SLC11A1, SLC16A14, SLC16A6, SLC18A1, SLC1A2, SLC1A5, SLC22A23, SLC25A19, SLC2A3, SLC2A6, SLC36A1, SLC37A2, SLC39A14, SLC46A3, SLC66A1, SLC6A3, SLC7A11, SMKR1, SMOX, SMPDL3A, SMPDL3B, SNX9, SOCS3, SPAG5, SPHK1, SPPL2B, ST14, STAT5B, STX11, STX3, SYCP3, SYNJ2, SYNPO2, SYT3, SYTL2, TANK, TASL, TBC1D12, TBC1D2B, TBKBP1, TCN2, TEAD3, TFEC, TFRC, TGFA, TGM1, TGM2, THY1, TIFA, TIMP1, TIMP2, TLNRD1, TLR8, TLR9, TMEM120B, TMEM163, TMEM25, TMEM51, TMEM54, TMEM74, TNF, TNFAIP3, TNFAIP6, TNFRSF18, TNFRSF4, TNFRSF9, TNIP1, TNIP3, TNS4, TOP2A, TPD52L1, TPX2, TREM2, TRIB1, TRPC3, TSPAN13, TSPAN4, TSPAN5, TWIST1, UBD, UBE2C, UGCG, UNC93A, UPB1, UPP1, VAMP1, VAV2, VCAM1, VCAN, VDR, VMA21, VMP1, VWA5A, VXN, WNT5A, XDH, ZDHHC18, ZMYND15, ZNF318, ZNF516, ZNF697, ZNF804A, ZNF831, ZSWIM4
Column: 41598_2017_10648_MOESM1_ESM.xls-Table_S8-Unnamed_8
Caption: pig genome (Sscrofa10.2), resulting in approximately 9.25 × 107 mapped reads per sample (Table **S1**)  Additional file 1

Genes (543): A2M, A4GALT, ABCC5, ABHD12, ABHD17C, ABTB2, ACOD1, ACP5, ACSL1, ACVR1B, ADAM28, ADAMTS9, ADGRE5, ADGRG3, ADGRL2, ADORA2A, AIG1, AKR7A2, ALDH2, ALOX12, ALOX5, ANKH, ANKRD55, ANPEP, AOAH, APOE, APP, AREG, ARG1, ARG2, ARHGAP18, ARHGAP24, ARL11, ARRB1, ARSG, ATP11C, ATP13A3, ATP1B1, B3GNT5, BAIAP2, BANK1, BATF, BATF3, BCAR1, BCAR3, BCL2A1, BCL2L11, BCL7A, BHLHE40, BIRC3, BMP1, BMX, BTG3, BTK, BUB1B, C1QB, C1R, C1orf162, C3AR1, CA4, CADM1, CASP1, CASP5, CASP6, CBFA2T3, CBR3, CCBE1, CCDC50, CCDC80, CCL17, CCL2, CCL20, CCL22, CCL23, CCL3, CCL4, CCL8, CCNB1, CCNB2, CCNB3, CD14, CD180, CD1A, CD1B, CD24, CD244, CD274, CD33, CD36, CD59, CD69, CD79B, CD82, CDA, CDC42BPA, CDC42EP2, CDCA3, CDH22, CDH24, CDK1, CDK18, CDKN1A, CEACAM5, CEBPA, CEBPB, CECR2, CELSR1, CEMIP, CENPE, CENPF, CENPT, CFP, CHCHD10, CHI3L1, CHI3L2, CHIT1, CHST15, CHST2, CHST3, CIITA, CKB, CLDN4, CLEC2B, CLEC7A, CLIC5, CLIP2, COL16A1, COX7A1, COXFA4L3, CPM, CPT1C, CPXM1, CRIP3, CRYZ, CSF1, CSF2, CSF3, CST3, CTSD, CTSZ, CXCL1, CXCL13, CXCL14, CXCL2, CXCL6, CXCL8, CXCR2, CXCR4, CXCR6, CYB561A3, CYP1A1, CYP1B1, CYP27B1, DCSTAMP, DCUN1D3, DDC, DECR1, DEPTOR, DHFR, DHRS9, DLGAP5, DMXL2, DNAH2, DNAH8, DNM1, DOP1B, DSE, DTL, DTX4, DUSP1, DUSP4, DUSP5, EBI3, ECE1, EFNA2, EGFL7, ELL2, ENPP2, ENTPD7, EPAS1, EPS8, EREG, ERN1, ETS2, ETV3, ETV7, F3, F5, FABP6, FAM111A, FAM13A, FCER1A, FCRL1, FCRL3, FCRL4, FCRL5, FGD2, FHL1, FLT1, FLYWCH2, FOXRED2, FRMD4A, FSCN1, FURIN, FZD4, G0S2, GAREM1, GAS2L3, GBP4, GBP5, GIMAP2, GLIS1, GMPR, GPD2, GPR162, GPR34, GRAMD2A, GSAP, GUCY1B1, GZMA, GZMB, HBEGF, HEBP1, HECW2, HFE, HGF, HGSNAT, HHEX, HHLA2, HIP1, HLA-DMA, HLA-DMB, HLA-DOA, HLA-DQA2, HLA-DQB1, HLA-DRA, HLA-DRB5, HLX, HMMR, HNF4A, HOMER2, HOPX, HPSE, HRH2, HS6ST1, HSD11B1, HSPA13, HTR2A, HTR7, ICAM1, IDO1, IFI27, IFIT3, IFIT5, IFITM3, IFNGR1, IGF1, IKZF4, IL10, IL12A, IL15RA, IL18, IL18RAP, IL1A, IL1B, IL1R1, IL1R2, IL1RAP, IL20, IL21R, IL23R, IL27, IL33, IL4I1, IL6, IL7, INHBA, IRAK2, IRAK3, IRF1, ISG20, ITGA1, ITPKA, JCHAIN, JUNB, KCNB1, KCNE3, KCNJ15, KCNK13, KCNT1, KIF11, KIF2C, KIF4A, KIFC3, KIRREL1, KLK1, KLRD1, KRT23, LACC1, LAG3, LAIR1, LAMB1, LAPTM4B, LGALS1, LGALS3, LIPA, LONRF1, LRRK2, LTA4H, LTBP1, MAN1A1, MAOA, MAP3K5, MAP3K8, MAPK6, MBNL3, MCF2L, MEFV, MEIS3, MESP2, MGP, MMP14, MMP19, MMP2, MMP9, MREG, MS4A1, MS4A4A, MS4A7, MSC, MSR1, MXD1, MXD4, MYO1A, MYOF, NAAA, NCF4, NCOA4, NECTIN2, NEDD4L, NFIL3, NFKBIA, NFKBIB, NFKBIE, NFKBIZ, NLRP12, NPFF, NRG1, NRP1, NT5DC2, NT5DC4, NUAK1, NUDT4, OAS1, OAS2, OCM, OCSTAMP, OLR1, OSBPL3, OSM, P2RX1, PACSIN1, PADI2, PADI4, PAM, PAPSS2, PAQR5, PARP3, PCDHGA9, PCLAF, PDHX, PDPN, PDXK, PDZD4, PF4, PFKFB3, PHF11, PHLDA1, PHLDB1, PIM2, PITPNM3, PKIB, PKIG, PLAUR, PLD4, PLEK, PNP, PORCN, PPARG, PPBP, PPP1R3B, PRCP, PRDM1, PRF1, PRXL2A, PTGES, PTPN18, PTPRO, PVR, PXDC1, PXYLP1, QPCT, RAB3D, RAB7B, RAI14, RARRES1, RBFOX2, RCAN1, RETN, RFK, RGCC, RGS1, RGS17, RHCG, RNF125, RPS6KA2, RRAGD, S100A12, S100A8, S100A9, SAA2, SAMD4A, SAMSN1, SBNO2, SCN2B, SCN5A, SDC1, SDF4, SDS, SEMA3C, SERPINB10, SERPINB2, SGO1, SH2D1B, SH3PXD2B, SHCBP1, SHOX2, SLAMF8, SLC11A1, SLC16A14, SLC16A6, SLC18A1, SLC1A2, SLC1A5, SLC22A23, SLC25A19, SLC2A3, SLC2A6, SLC36A1, SLC37A2, SLC39A14, SLC46A3, SLC66A1, SLC6A3, SLC7A11, SMKR1, SMOX, SMPDL3A, SMPDL3B, SNX9, SOCS3, SOD2, SPAG5, SPHK1, SPPL2B, ST14, STAT5B, STX11, STX3, SYCP3, SYNJ2, SYNPO2, SYT3, SYTL2, TANK, TASL, TBC1D12, TBC1D2B, TBKBP1, TCN2, TEAD3, TFEC, TFRC, TGFA, TGM1, TGM2, THY1, TIFA, TIMP1, TIMP2, TLNRD1, TLR8, TLR9, TMEM120B, TMEM163, TMEM25, TMEM51, TMEM54, TMEM74, TNF, TNFAIP3, TNFAIP6, TNFRSF18, TNFRSF4, TNFRSF9, TNIP1, TNIP3, TNS4, TOP2A, TPD52L1, TPX2, TREM2, TRIB1, TRPC3, TSPAN13, TSPAN4, TSPAN5, TWIST1, UBD, UBE2C, UGCG, UNC93A, UPB1, UPP1, VAMP1, VAV2, VCAM1, VCAN, VDR, VMA21, VMP1, VWA5A, VXN, WNT5A, XDH, ZDHHC18, ZMYND15, ZNF318, ZNF516, ZNF697, ZNF804A, ZNF831, ZSWIM4
Column: 41598_2017_10648_MOESM1_ESM.xls-Table_S8-Unnamed_9
Caption: pig genome (Sscrofa10.2), resulting in approximately 9.25 × 107 mapped reads per sample (Table **S1**)  Additional file 1

Genes (63): ABCC5, ACVR1B, ALOX12, APP, ARHGAP24, ARSG, BCAR1, BMP1, CBFA2T3, CCDC80, CD244, CDC42BPA, CENPF, CHIT1, CHST15, CLIP2, CXCL2, DOP1B, DTX4, EBI3, ENPP2, ETV7, FCRL3, FZD4, GMPR, HGSNAT, HIP1, HLX, HOMER2, ICAM1, IDO1, IL33, KCNB1, KIFC3, KIRREL1, LIPA, LTA4H, MAN1A1, MTR, NAAA, NFIL3, OAS2, OSBPL3, PACSIN1, PAM, PLA2G7, PTPN18, RGS17, RPS6KA2, SH3PXD2B, SLC22A23, SLC36A1, SLC37A2, SNX9, SPAG5, ST14, SYNJ2, TGFBR3, TNFRSF9, TNIP1, TNS2, VAV2, XDH
Column: 41598_2017_10648_MOESM1_ESM.xls-Table_S10-Unnamed_1
Caption: pig genome (Sscrofa10.2), resulting in approximately 9.25 × 107 mapped reads per sample (Table **S1**)  Additional file 1

Genes (68): ABCC5, ACVR1B, ALOX12, APP, ARHGAP24, ARSG, BANK1, BCAR1, BMP1, CBFA2T3, CCDC80, CD244, CDC42BPA, CENPF, CHIT1, CHST15, CLIP2, CXCL2, DOP1B, DTX4, EBI3, ENPP2, ETV7, FCRL3, FZD4, GMPR, HGSNAT, HIP1, HLX, HOMER2, ICAM1, IDO1, IL33, KCNB1, KIFC3, KIRREL1, LIPA, LTA4H, MAN1A1, MAP3K5, MTR, MYOF, NAAA, NECTIN2, NFIL3, OAS2, OSBPL3, PACSIN1, PAM, PLA2G7, PTPN18, RGS17, RPS6KA2, SH3PXD2B, SLC22A23, SLC36A1, SLC37A2, SNX9, SPAG5, ST14, SYNJ2, TGFBR3, TNFRSF9, TNIP1, TNS2, UNC93A, VAV2, XDH
Column: 41598_2017_10648_MOESM1_ESM.xls-Table_S10-Unnamed_4; 41598_2017_10648_MOESM1_ESM.xls-Table_S10-Unnamed_5
Caption: pig genome (Sscrofa10.2), resulting in approximately 9.25 × 107 mapped reads per sample (Table **S1**)  Additional file 1

Genes (12): ADAM28, AIG1, B2M, CCL2, FCRL3, IL10, IL6, NCF4, PACSIN1, PPARG, PPIA, TNFRSF9
Column: 41598_2017_10648_MOESM1_ESM.xls-Table_S13-Table_S13_Primer_sequences_used_for_qRT-PCR
Caption: pig genome (Sscrofa10.2), resulting in approximately 9.25 × 107 mapped reads per sample (Table **S1**)  Additional file 1

Paper: PMC5575306 (part 2 of 2)
